Gene lists read by software from the paper's tables and supplementary files (Rummagene). Names were converted to human gene symbols, whatever the organism studied; row order is not kept.

Genes (256): IL22, CD40LG, IL13, IL33R, TNFSF11, CXCL16, IL16, BST2, TREM2, CCL13, IL36B, IL9, CXCL13, CD46, OSM, CD5, IL17B, CCL21, CD8A, CDCP1, IL36G, CSF1, PDGFA, FLT4, TLR3, CALCA, CD200, IL6, FGF2, LIFR, THBS2, IL18R1, FGF19, CD244, TNFSF15, CSF1R, CSF2, CCL22, CXCL9, CXCL10, CCL23, MMP10, NRTN, CD93, IL7, BMP7, EPO, TNFRSF11A, IL1R1, GDF2, IKBKG, IL34, VEGFA, CXCL2, CD83, NTF3, SIRPA, KLRK1, CTLA4, IL2RB, HLA-DRA, TNFRSF11B, FTH1, TNFRSF8, CCL7, TGFB1, IFNB1, IL3RA, VCAM1, IL20, CD3E, IL18BP, TNFRSF13C, TNFSF4, IL32, CCL4, CLEC4A, THPO, FGF23, CD276, VEGFD, CXCL5, CEACAM5, S100A9, GFAP, SELP, SCG2, CCL3, FGF21, SIRT2, C1QA, TNFSF13, NCR1, IL36A, LAMP3, PDCD1, TNFSF9, CXCL12, PDGFB, CCL11, IL27, IL6R, IL17A, SDC1, IL17RA, IL24, TNFRSF21, IL17C, FLT1, MPO, MMP12, CCL5, CXCL8, GZMA, CD40, TNFRSF9, LIF, MERTK, SULT1A1, IL19, IL5, CXCL6, CTF1, CCL19, IL15, IL17F, IFNA2, IL4, CCL14, VEGFC, IL5RA, CCL1, CD80, IL10RB, IFNG, TNFSF8, CRP, CD27, ICOSLG, IL10, IRAK4, CX3CL1, TNFSF18, TNFSF12, ANXA1, CXADR, CCL20, IL2RA, PDCD1LG2, ANGPT1, IL12B, IL15RA, SELE, NGF, IL1RN, CCL27, VSNL1, ARTN, CD70, AGER, WNT7A, TNFRSF18, CXCL3, GRN, KITLG, CTSS, IL12RB1, KNG1, GZMB, IL4R, MMP9, STAMBP, IFNW1, CCL25, ANGPT2, KDR, IL33, NAMPT, IL2, IL1B, VSTM1, GDNF, TNFRSF1B, SLAMF1, WNT16, IL18, TNFRSF17, FLT3LG, CST7, DNER, EGF, IL11, HAVCR1, CHI3L1, LGALS9, CSF3, MMP3, CCL15, TIMP2, IL17RB, IL20RA, IFNL1, ICAM1, AGRP, CD274, MICA, MMP8, CCL26, LAG3, OSMR, FASLG, CSF2RB, MIF, CCL8, CXCL11, TNFRSF4, IL13RA2, TEK, CCL2, TAFA5, MUC16, CD6, BDNF, CCL16, IL1R2, CXCL14, CCL24, MICB, CST5, TGFA, TNFRSF14, S100A12, CSF3R, TNFRSF13B, TIMP1, CD4, LCN2, TNF, CNTF, CCL17, FURIN, AXIN1, CXCL1, IL7R, TSLP, MMP1, TNFRSF1A, IL6ST, CCL28, HGF, ADA, TREM1, SPP1, LILRB2, AREG, CD200R1
Column: 41598_2025_23579_MOESM2_ESM.xlsx-Sheet1-Target

Genes (22): VEGFA, IL22, IL13, TNFSF10, CD274, CCL7, CCL13, IL10, PTX3, IL2, IL4, CCL2, CCL8, IL7, LTA, IL6, CCL17, IL17A, IL18, IL5, CXCL10, TNFSF14
Column: 41598_2025_23579_MOESM2_ESM.xlsx-Sheet1-Other_name

Paper: PMC12618483
